Paper: PMC8191207
Gene lists read by software from the paper's tables and supplementary files (Rummagene). Names were converted to human gene symbols, whatever the organism studied; row order is not kept.

Column: 12864_2021_7732_MOESM2_ESM.xlsx-PGLS_results-Table_S2_Significant_results_for_the_gene-phenotype_association_tests_for_both_head_body_length_and_body_mass_P_value_all_robust_max_0_05; 12864_2021_7732_MOESM7_ESM.xlsx-All_results_for_REGs_test-Table_S7_2_All_results_for_the_REGs_test_in_small_and_extremely_large_carnivores
Caption: head body length and body mass; these were defined as body-size-associated genes (BSAGs; Table **S2**)  Additional file 2: Table S2. Significant results for the gene-phenotype association tests for both head body length and body mass (P value.all/robust/max < 0.05)
Genes (335): TRIM68, INTS6, SSH1, PLEKHS1, BLTP2, DSP, DTWD1, CDH11, GUF1, HSPH1, FAXDC2, TMEM25, BRCA2, CHST10, MAS1, IYD, LDLR, UTP25, ESCO1, PSCA, CNKSR1, ACSM3, HLTF, IL17F, HCRTR1, ATP8B1, TRMT1L, CMKLR2, PEX6, PNLIPRP3, QRICH1, MYPN, SCGB1C1, PARP3, KCTD16, AQP3, NME5, IGSF9, USO1, GYS2, NTRK3, SNX25, DRGX, RBM15, PATL2, BMPR1B, ITIH3, CPLX4, ASCC1, PARS2, PHKG1, RNF183, IL4I1, FRMD7, MTAP, SRPRA, DNAJC12, AARS1, ICAM5, CABCOCO1, SLC4A7, PHF13, HRG, ADCY6, DBT, CEP68, FAM81A, KIF13A, VIPAS39, HECW1, CLMP, FANCC, PTPN21, GDAP2, CDHR4, GPR142, NGLY1, ZFPL1, ADGRL3, BTG4, FRYL, SLC5A12, FOSL1, HELQ, MSANTD2, KCNE2, TERB1, AASDHPPT, PRUNE1, EME1, RWDD4, LMBR1L, DSC3, CCDC146, AAAS, PLPPR2, TGS1, ASPA, CHCHD5, NDUFV1, TMEM71, STAG1, LIG4, SIL1, IP6K2, RFXANK, SLC25A28, MON2, MIOS, SLC30A8, CSNK1G1, MAP3K6, BRAP, MCMBP, POU6F2, TECTA, MYO7A, PERM1, SKIC2, PPIB, PLEKHG6, IFT46, YIF1A, CFAP52, SH2D7, DMAC1, RETREG3, CLSPN, OTUD3, RALGDS, LRRC18, ALPK2, ST3GAL2, TBC1D2, DNASE1, LONP1, ADAM10, SLC44A3, PDP2, NFKBIB, MNT, NUDT12, CERKL, PRDM8, SERPINB8, ING1, SERPINA11, TRIM66, CCDC82, KMT5B, SSRP1, EPHB6, FGG, SKAP2, BPTF, FAAP24, TSHZ2, ATP2C1, GRXCR2, FMO2, ZBED8, ETV4, FRMD4B, MAP2K5, ZGRF1, WIZ, TLN1, PIP5K1A, ERCC4, PABIR2, SIMC1, MANSC1, ARSK, SPON1, CNGA4, SDR9C7, TP53I3, FUZ, TEX46, IFT38, CTLA4, CNOT12, VRK3, CLEC17A, TRUB2, POMGNT1, CA3, DIS3, TRIML1, ZNHIT6, FNBP1, TEK, IL19, OSMR, TNFRSF17, EIF2B4, SLC26A7, CLIP2, WDR74, UBR7, RPP30, STEAP3, POF1B, AQP1, TULP2, PFKFB2, CATSPERG, TENM3, MYO1H, MICU2, TMEM214, LDLRAD1, EML1, ALS2CL, DRC5, ADAM11, FBH1, LRFN2, SERTAD4, PLEKHG2, WDR43, ARAP1, SERPINE2, SPHKAP, NGEF, IL20RB, BTBD8, IFT81, TSLIG1, GALNTL5, TRMT2A, LPAR6, WNT2, PDCL, HSD17B12, CLCF1, SLITRK5, APC, MAGT1, CPT1C, ZBED1, DBN1, SPEF2, ZPLD1, PHLDB1, ADGRG6, SLC68A1, PABPC5, MVB12A, MMS22L, SNX8, PACSIN1, CEP112, TEP1, SEMA3C, ATG2A, UBASH3B, FLT4, APLP2, TNFRSF9, ZNF526, NOP9, ACTRT3, RBP3, ASIC1, RARS2, FPR2, PXK, IRF2, IDH1, NR3C2, MBTD1, SETD3, AP3B2, ZNF395, FCHO1, EVA1A, STX16, TET1, MANBA, UNC45A, DISP3, PLCXD2, ADRA2B, WHAMM, KRTDAP, MTMR3, AREL1, STOML3, SOSTDC1, ITK, SETD7, BBOF1, ZFPM2, PIH1D1, SDR39U1, LSM11, TMEM225, TM4SF20, GPR156, GNL2, AWAT2, CERS2, STK16, CALHM2, SERPINB7, PCNX1, PSD3, MTRF1, NNT, CEP85, SFXN2, YTHDC2, ZFHX3, CRAT, PKD2L1, PROSER3, LRIG2, KRT20, DRC12, GPATCH8, FLNB, FER1L5, IL12RB2, ERCC3, TRPC4, CLK1, COL11A1, SYTL5, GALNT11, KBTBD4, MRAS, UGDH, KLHDC8B, CNGA3

Column: 12864_2021_7732_MOESM6_ESM.xlsx-Small-Rapidly_evolving_genes_in_small_carnivores
Caption: group, a total of 15 BSAGs were found to be under rapid evolution (Table **S6**)  Additional file 6: Table S6. Rapidly evolving genes in small and extremely large carnivores
Genes (14): CTLA4, SDR39U1, CATSPERG, MAS1, PACSIN1, TERB1, PHF13, SLC25A28, ZBED1, CABCOCO1, CCDC146, DRC5, YTHDC2, CPLX4

Column: 12864_2021_7732_MOESM6_ESM.xlsx-Extremely_large-Rapidly_evolving_genes_in_extremely_large_carnivores
Caption: group, a total of 15 BSAGs were found to be under rapid evolution (Table **S6**)  Additional file 6: Table S6. Rapidly evolving genes in small and extremely large carnivores
Genes (60): UGDH, PTPN21, FLT4, CNGA4, ASCC1, PDP2, SKAP2, STEAP3, HECW1, SLC4A7, DISP3, PIH1D1, ZPLD1, IGSF9, PIP5K1A, ZGRF1, DRC5, MYO7A, BPTF, ADGRL3, UBR7, DIS3, PARP3, MAGT1, ATP8B1, SDR9C7, POMGNT1, PKD2L1, WIZ, ADAM11, ESCO1, PACSIN1, FRMD4B, YTHDC2, TENM3, ST3GAL2, CHST10, RFXANK, NR3C2, CABCOCO1, PHLDB1, NTRK3, SLC5A12, KBTBD4, PNLIPRP3, DSP, KLHDC8B, MON2, CFAP52, PXK, TGS1, CTLA4, LRFN2, ZNF526, FMO2, ETV4, ATP2C1, MICU2, SLITRK5, TEP1

Column: 12864_2021_Article_7732.nxml--Gene_Symbol
Genes (21): ERCC4, DSC3, EPHB6, POU6F2, ADAM11, STAG1, ERCC3, CERS2, HELQ, TRMT2A, HRG, BRCA2, DTWD1, TEP1, FANCC, APC, TET1, ZFHX3, CDH11, INTS6, ING1

Column: 12864_2021_7732_MOESM4_ESM.docx-0-Gene_Symbol
Caption: SLC30A8, ST3GAL2, STX16, ZFHX3, ZGRF1, ZNF395 and ZPLD1 that were associated with “obesity” (Table **S4**)  Additional file 4: Table S4. Biological roles of 14 positively-correlated BSAGs that related to obesity
Genes (14): MAP2K5, ST3GAL2, STX16, ZPLD1, CPT1C, PLEKHS1, LDLR, ZNF395, CHCHD5, ZFHX3, CMKLR2, ZGRF1, SLC30A8, BRAP
